Paper: PMC7058090
Gene lists read by software from the paper's tables and supplementary files (Rummagene). Names were converted to human gene symbols, whatever the organism studied; row order is not kept.

Column: 41467_2020_14764_MOESM6_ESM.xlsx-PCR_Primers-Unnamed_1
Caption: system27–29 (Supplementary Fig. 2a–c). Reversion of primed normal non-diabetic hiPSC or DhiPSC with the LIF-**3**  Supplementary Data 3
Genes (16): SOX1 GAPDH HAND1 GATA2 GATA6 MSX2 DLL1 TIE1 EDN1 NANOG MYOD1 ICAM2 ACTB CXCR4 PAX6 FZD7

Column: 41467_2020_14764_MOESM6_ESM.xlsx-PRC2_Module_Genes-PRC2_Module
Caption: system27–29 (Supplementary Fig. 2a–c). Reversion of primed normal non-diabetic hiPSC or DhiPSC with the LIF-**3**  Supplementary Data 3
Genes (2352): MDGA1 EGR4 ST14 TRIL PPP1R13B ZDHHC22 TBX4 SPOCK1 MAPT GAD2 SLIT1 ZNF503 EPHA3 LNPEP GAS6 MECOM VAMP5 NIBAN1 NKX2-3 GPR83 TBX21 SCUBE3 ASTN1 SAMD5 CCBE1 PROK2 RCSD1 SEPTIN8 IL36R LYPD6B SIX2 CHN2 TACC1 GPR39 HOXA6 CNTN4 STMN2 CFAP57 MYRIP SORCS3 TTYH2 ALDH1A3 LHX1 NTRK3 GPR139 KALRN CAMK1D WDR36 MPP2 GATA3 PRPH CD38 LRTM2 RXRG P2RY2 DRAM1 MT2A SLC6A2 RHOBTB3 ABHD17C EBF2 EFNA1 CSMD1 NTSR2 SLC6A11 VAT1L SLC30A10 TPPP3 ZDHHC23 CNRIP1 GPR78 ESPN IFIT5 SCUBE1 PCDHB1 TAC1 YPEL2 FAM43A KCNIP2 TLR2 KLF14 SLC6A17 HPGD PPARGC1A LHFPL6 FGF9 GAB4 NXPH1 GALNT12 TCHP CHP2 MARCKS RAPH1 NTF3 KCNMA1 GABBR2 GDA FZD10 LRRN4 FOXL2 ARTN SAP30 LPAR1 BMP7 CMPK2 FAM89A KIRREL3 DNAH11 DRD4 APBB2 HTRA1 CASZ1 SCN4B SLC46A2 NXNL2 RASSF1 THPO PDE10A QRFPR SNTG1 KLHL22 ETV7 PPARG SLC9A3 NOL3 C1QTNF1 SYNGR3 HOXD1 PRICKLE1 DCC CDH22 CHRNA7 ESYT3 EYA4 CPNE5 PSKH2 MEOX2 SERAC1 RFX4 ZNF703 BHLHE22 TAOK3 LTBP2 FAM163A SNAP91 CHODL RTN4RL2 SPATA18 PEAR1 MPZL2 SNX25 DPP4 FGF17 COL15A1 FRMPD1 ULBP1 SH3GL2 RGS16 TMEM229B XK SOX10 RAPGEF4 WT1 ASXL3 DUSP26 SNX22 OCA2 BEGAIN EPO CFAP92 CADPS2 IGFBP7 GRIA4 FMN2 MAFB TTC3 LMO1 SMIM43 SLC27A2 MACF1 THSD1 MESP2 DISP3 MEIS2 GRIN2C PCDH9 ICAM5 NAV2 GSC2 NIPAL4 ERG NETO1 DOC2A SPON2 AOX1 PDE3B SLC60A1 WNT6 MARCHF3 NMB COL25A1 RAB9B MCC SPON1 NMNAT3 CCDC85A EPB41 OPRK1 MANEAL TMEM65 NAA38 AKR7A3 GBX2 DPF3 EPSTI1 SLC9B2 BHMT REM1 THRB MYOD1 DHX40 AIFM3 SPHK1 MXI1 ITGB2 GRIK3 CERKL GUCY2D LRRC4C ACTC1 CCDC110 TP73 UGT3A1 CYFIP1 SHISA2 C1QTNF5 B2M ADGRB2 STOM PLEKHA2 CDH11 GDF10 PHACTR3 NDRG1 CER1 SLC38A4 XYLT1 SPDYA EOMES CITED4 DUOXA1 EPHB3 VAV3 NKX6-1 SLC25A27 PDE4DIP FRMD3 KCNIP4 KCNIP1 SGPP2 RALGDS KCND2 NAV1 PTPN5 ABCA1 TMEM139 SYT13 GRM7 HLA-F FSTL4 C2CD2L SECTM1 USH1G BMP4 SLC24A4 LONRF3 RASIP1 PTPRT B3GNT5 DACH1 HAP1 ATP7B MEF2C EBF4 NR3C1 CPEB1 NID2 PARD3B QPCT RGS17 MMP2 OTP UBASH3B CFAP184 VWA3B C1QL1 FGF10 ANKRD33 RNF2 KLF4 RASSF5 QTMAN ITIH5 FRAT1 PTH2R EGFR MAL2 MYCL SHE PLA2R1 DLC1 FNDC5 PPP1R1B EYA2 THSD7A GALR2 LMO3 TMTC2 EPS8 ANXA4 DSCAM CRLF1 NRG1 TLX3 SEZ6L IL12RB2 GGN ZFHX4 FAM131C CDHR1 NOS1 DGKZ FLRT2 FOXL1 LRRFIP1 AFAP1L1 SOX18 ID2 SGCZ EVX2 GIPC2 TACR1 CRABP2 PTK2B TLE2 NEFM FAM78A SPA17 PIP5K1B EPHX2 COL8A1 PTPRU CEMIP2 FNDC1 LY75 FAM13C SMC1B MAB21L2 GABRA5 NRXN2 RIN3 SLC2A9 SDC3 FGF14 GPR26 WNT1 PPP4R4 MAPK11 VGLL3 HES7 SHISA3 MTSS1 NKX6-3 HCK SLC6A3 SFRP5 PLCE1 CCDC92 TSLP GMPR NGF PTGS1 AQP11 ID3 ARID5A PLXDC1 GNG2 ALOX5 IRF4 ASCL4 WNT16 MYO5B VGF ESR1 BMP6 HS6ST3 IL17D ACADS GHR NGFR NKX2-1 ATP8A1 GDNF PCDHAC1 GATM NOXO1 CLEC14A SH3PXD2A CXCL6 SMARCD3 ARHGEF28 PRKCE DSC3 MSX1 GRAMD2A NXPH3 NKX3-1 MMP17 CAMK2B BMP1 TMEM61 HOXA9 ANP32B SPTBN4 LGI3 BTN1A1 RAET1L RYR2 CBX8 ADARB2 MELTF CACNB4 RIMS4 CNNM1 MSC DEUP1 PPP2R2B PRR15 ACSS1 ARL9 CLVS2 PPP1R3D B3GAT2 FBLN5 DMRT2 NRN1 RSPH4A TBC1D9 ANKDD1A ADRA1B GPR27 MKX AMPH PAX7 DLX3 ADAMTS18 HSPA4L ITGB3 FBXO32 PTPRB CAST SLC8A3 CEMIP LAP3 PTGS2 ERO1B GPR157 ONECUT2 BHLHE41 PDE8A FOXB1 KCND3 ST8SIA2 CAMK4 CACNB3 TRIM2 EPHB1 PID1 ACAT1 ARX SEMA5B OSR1 VSX2 NKX2-8 TRPA1 NHLH2 CA3 ABTB2 PRSS23 FA2H SULF2 C1QL3 PARM1 FFAR4 PRRX1 PTGDR LRRC3B KCNC2 ADGRG6 PODN FAM81A BAHCC1 TBC1D1 TMEM62 BHLHE23 CDKN2A EIF4E1B NEUROG3 ALX4 HSF4 PCDHGA11 SPOCK3 LRRTM3 ADCY4 WSCD2 POU4F1 TTLL7 HES6 TMEM255B KCNA3 PPFIBP2 C1QL2 SYT10 PLPPR1 SPEF2 NEUROG2 DKK1 TRADD OPCML C1QTNF4 SLC44A1 TMEM88 B4GALNT2 COL4A4 EHBP1L1 GPR50 PTPN21 PCGF5 NR5A1 PDE1C HOXB1 MERTK KAZALD1 FZD1 MN1 IMPDH1 HOXA7 SNAI2 SHROOM1 LARGE2 C1QL4 TP53INP1 CYP26C1 WIPF1 HABP4 GPSM2 THRA BCAN SCCPDH OAF TUBA8 OXGR1 AVP SLC30A4 RPS6KA2 PTGER4 GRP GAD1 EDNRA VPS13C KCNJ2 NMU ACHE S100A6 PLCG2 UCN SNTG2 PRELID2 CADM4 MGARP LHFPL3 ASTN2 CDO1 IQUB CLEC4G TMEM59L PREX2 TSPAN2 PCDHGB6 RAMP3 DAPK2 CLIC5 MCOLN3 LAMA3 ABHD14A EMX2 HSPA2 DUSP28 DBX1 OAS3 GLDN GBX1 GPR62 EPHA6 MGAT4A TMEM178A SP5 TMEFF2 HS3ST4 CA10 SLC26A5 ALX3 CXCR4 DLL1 EFEMP1 EVX1 FOXI2 PDE11A GNA14 FREM2 SIAE N4BP2L1 ZFPM2 BMP3 DKK2 SYT6 GDF6 FIGLA GALNT18 FGF11 SLCO2A1 LTK GABRA2 EMX1 DENND2C SIK2 COL12A1 PTX3 TNFRSF19 SLC13A3 FHOD3 NEUROD1 ZNF440 GSDME FOXD2 CDH7 DLEU7 SYBU VIPR1 SYCP1 EPHA5 PPARA PTPRO EFHD1 GPD1L FOXG1 CYS1 ABCA3 STAC NMUR1 LRP2 SFRP4 HSD17B8 ST8SIA1 CRTAC1 TGFBR3 WNT10B RCAN1 BDNF GREM1 MX1 CLSTN2 KCNH7 MCAM PLAGL1 SMPD1 INSC HLF COBLL1 ZNF385B SOBP CLGN FEV GBGT1 GRIK1 SARM1 SUSD5 WNT7A NOL4 PRKCH ZNF292 IGSF11 AHNAK ZNF804A GJC1 ASXL1 FEZF1 MESP1 ATP1B2 NPTXR LRRK2 EBF3 GJA9 POU4F2 ADCY5 SP8 NTSR1 CHSY3 OPRD1 INSM2 TTPA MOGAT1 CKLF NDFIP1 LAG3 PDX1 LRFN2 DRD1 SOWAHA BCL2 GPR161 MOXD1 HPSE2 ANKRD29 ST6GALNAC5 PTPRN SLC4A4 NSG1 WNK4 TNFSF9 GPR101 KCNJ3 HNF1B CLIC6 BEND4 NR4A3 PCDHGC3 MDFI RAB3IP CDX2 INPP4B NT5C1A HHEX SYNPO2 P4HA3 KCNIP3 SRRM4 ATP8A2 PDK4 KREMEN1 RGS7 PRDM1 RIPPLY2 SCN5A CIDEA CACNA1E CCDC50 TRIM9 EPHA10 MYF6 WNT11 ESR2 REV3L LMTK3 MTUS2 WDR19 PHYHIP NOL6 IL17RB USP2 NEGR1 NPY1R IRF5 PCDHGB7 DCLK1 NRIP3 TMEM200C HAND1 KBTBD11 HEY1 HRH3 NCAM1 CD1D TRH VASH2 ALDH1A2 HOPX PPP3CC ABAT NALF1 IL17RA GPR37 LIPG COL24A1 TPD52L1 DUSP4 ETS1 GALNT17 FHL2 NKX3-2 ZNF436 KCNA2 HS3ST3A1 SLFN11 LRRTM1 EPHB6 CPE SCNN1G E2F2 PADI2 KCNS1 LITAF ST6GALNAC4 OSR2 FOSL1 CDKN2C ZNF664 HOXB13 IGFBP5 TSPAN5 TM6SF1 RASL10A UNC5B APBB1IP DUSP15 PDP1 NRXN3 VWA2 CDH10 RAB6B PAK5 ATP2B4 ADRB1 RSPO2 ADAMTS20 FAM110A MT1E TMOD2 IER5L SOX17 HJV GSN IGSF3 ARL4C DUOX2 MAP6 JPH4 VGLL2 CBLN4 ZNF343 LOX GNAS DDIT4L KCNK10 NCAM2 EXPH5 CSF1 SH3RF3 ABLIM3 ADRB2 KCNH2 NIN EPB41L4A LGI2 HEYL KCTD12 CDC50B RIPOR1 SMPDL3A GLIS3 HHIP LRATD1 OXTR DLX4 NPPC IFIH1 DKK3 XYLB COL23A1 TANC1 ACTN2 FOXQ1 ASIC4 HOXB7 RASGEF1C EPHA4 TAGLN3 CD34 NPR3 NCALD HDAC5 CGREF1 MFHAS1 TMEM158 HS3ST1 CLDN23 KCNV1 GLB1L2 PCSK9 OXT DGKK WNT2 ISLR2 HTATIP2 C1R TNFAIP8 SIDT1 MSX2 ATP2C2 CYRIA RSPO3 ST8SIA5 PAQR8 LBX2 SKAP1 HOXC10 CALHM6 DDX25 MXRA7 BTBD3 CLIP4 ANKRD6 PGM2 SHANK3 GCH1 DSCAML1 PRKAG2 PAQR5 SLC24A3 HTR4 CHRNA3 SLC39A8 HTR1E SLC35F2 IRX4 PHOSPHO1 ATOH1 RET ATP12A PTCH1 ZNF804B AGTR1 P2RY1 CDYL KIF19 KCNK15 STIM2 ADAM23 MCF2L2 ARHGAP22 EN1 LAMP3 ST8SIA4 ANKRD35 H1-0 PNPO CXCL16 MCOLN2 RNF39 HSF5 F13A1 SMPD3 DYNC1I1 PTF1A GRM6 GRIN2A HMX2 FBXL8 FIBIN ILDR2 PRR14 MMP11 KCNJ4 ADAM22 GRM1 CACNA1C CRHR2 RAB40B DOCK10 EPHB2 TNC CRMP1 CNTFR HOXD9 NLRC5 MT1H MAP3K13 SLC5A7 NTN1 TLX2 APOA5 IL10RA ABO TRPC6 ANKRD34B FZD2 OLFM3 RASL11A CYP2J2 LOXL3 TIGD3 NTN4 ZEB2 ESAM TNFRSF11A RUNX3 NBL1 UNC5C LRRC8C CCNA1 PTPRD ROPN1L CRYGN NEUROD2 IL20RA CDH23 WNT3A SLCO3A1 CNIH3 UCP1 COMP TBX15 COL9A2 TMEM150C MT1F MYBL1 XKR9 PDE4B GNAZ PLCB1 GUCY1A1 OLFM1 PKHD1L1 TRIM7 GRK5 DENND2B FGF12 SEMA4F RBM24 FIBCD1 PRSS35 CACNA2D2 SH3BP5 CD8A KCNC4 ZIC2 ZNF441 DUOXA2 HOXC11 POU3F1 SLC30A3 CCDC13 MAP2 SOX14 GLDC SIX3 FUCA1 ACKR3 DOK6 MIXL1 BMI1 TLL1 MATN3 SV2C ECE2 TMEM163 DAB1 KIRREL2 NOVA1 MALL KLF12 SLC18A2 ARHGAP21 SCGN HOXC13 ENHO HOXC4 IGSF21 NELL1 SLC32A1 CERCAM PRDM13 LHX2 HES4 LHX9 ZC3H12C MYH14 ZNF365 KHK ASIC2 TMCC3 SNCAIP ADRA1A DDN CXCL14 ALDH1L2 NGB PAQR9 EPN3 RARG LRRN2 SLC19A3 RIPK3 HEY2 FOXA1 ADRA2A GRIN3A EXOC6 ATRNL1 HOXD13 PCSK1 TBX3 ADCK5 ANO1 PIK3R3 HLA-DQB1 PDE2A NDRG4 CLEC11A WNT5B ZNF395 KCNJ8 SIX6 ANKH HVCN1 IL23A RFX2 RFTN1 SLC30A2 TSPAN11 SLIT3 FARP1 DPP10 ZNF467 KIAA1217 P4HA2 CA2 VAX1 INA ALOXE3 TSHZ1 STX1A SLITRK5 EN2 IL6R DTNBP1 CA12 CHRD KIF12 CFAP100 HTR7 APBA1 LYPD6 SETD7 FGF4 PARP12 EIF5A2 FXYD6 SLC1A4 GRIN2B LMX1A CADM1 ATOH8 FOXB2 CYP27B1 PAX5 TET2 CYP26A1 ASS1 KCNAB1 CBR3 NPW ARHGAP6 PINK1 CFTR EPAS1 CD82 SLC16A6 KLHL14 CDC14B ABTB3 OTX2 ELFN2 PGR GXYLT2 CFAP221 CMTM8 TLR5 CCKBR HOXA5 GABRG3 PCDH8 WLS PENK HLX NMNAT2 EAF2 CHL1 HTRA4 ARAP2 BMPR1B EMILIN2 TSHR RAB31 ZSWIM5 WNT5A TFAP2B STRIP2 HR IRX1 CD44 RNF207 ADAMTS7 MEGF9 KLK4 MLXIPL CYP27A1 EBF1 ALK ABLIM2 CELF4 PMP22 PPP1R16B RGS3 PLCXD3 PAPLN TBX20 IGFBP3 PSMB8 PER3 ADCY8 ADRA1D SLC27A6 FAM43B GRIA2 PLD5 GRIA1 TMPRSS2 TTLL3 LYSMD2 MET PAX6 CALCA SIRPA BCL3 CACNA1B FOXC2 ITGA11 RIBC2 GAP43 KCNN1 GSC FLI1 GNAL AMER3 CRHR1 HS3ST2 TNK1 NCAN EGR2 DPYD CA7 POPDC1 ADAMTS6 SLC12A2 PPP1R3C FBN1 NT5E HSF2 MACROH2A1 S1PR5 TOX2 COLGALT2 C1QTNF2 FRMD4B BMPER NPAS2 SLC10A4 DGKI TBC1D12 PLXNC1 PITX1 MAN1C1 RNFT1 LRP1B SRD5A2 C2CD4A PPP1R14C TLL2 RAB37 HOXD10 VAX2 DLGAP4 VDR TRIM32 ZNF862 OLIG1 KCNC3 SORCS1 ZFHX3 REPS2 WNT10A KCNAB3 BDKRB2 VWC2 DOCK11 DCLK2 KCNG1 ALDH5A1 EHD3 RHOB GPC5 ZNF641 KCNK9 ACCS RUNDC3B PLEKHG1 CLTCL1 TSC22D3 L3MBTL4 GSTK1 LRP4 INSM1 CHRM2 GLS2 CDKN1C SH3GL3 SYT17 RBFOX1 HTR5A PAX8 MLPH TC2N KCNK12 KCNQ4 FAM162B SLIT2 SLC16A3 LRFN5 DOCK9 UNC5A GPR137B SMOC2 LYPD1 MAFF NIBAN2 CNTNAP2 SELENOM GAL3ST4 NKD1 STEAP4 PCDH17 KDM6B EIF4E3 ACSS2 CACNA1D ASCL1 VSIG2 MFAP3L SLC38A3 CTNND2 B3GALNT1 CISH MLNR ZFYVE28 MCTP1 SLC49A4 PDZRN3 KANK1 RASSF2 CCNO BRINP3 NR1D1 FAM110B ZBTB10 MYB REEP1 AMIGO2 VEGFC SLC16A14 DGKG GDPD5 DAAM2 CRTC3 CDH12 ITGA4 GNG8 LRRC26 SKAP2 NEURL1 ZNF385D TMEM171 KLHDC1 ST6GALNAC2 RASGRF1 HOMER2 HIP1R RAX ANKRD34A ISM1 SLC18A3 COMMD3 DLEC1 LEF1 ELOVL7 RIPPLY3 GABRB1 FADS6 MAGI3 GATA5 CPEB2 GPC1 PDIA5 MARCHF11 BMAL1 OVOL1 ITGB8 ST3GAL1 PSD3 PIGZ BMP2 TMEM169 CDKN2B PTPRR PVALB MGLL RAB42 ACTA1 PITX3 ARHGAP29 MAFA BIRC3 PELI3 TTC29 GABRA4 PON1 SCUBE2 G0S2 CPNE4 KL DYSF PCDHGC4 TXNRD1 PDLIM4 CACNA2D3 SRCIN1 BCL2L10 FEZF2 CDX1 BTG2 PTH2 GLP1R FBXL14 USH1C TESC KCNS2 COL9A1 TMEM121 VPS37B ZAR1 HBM SGK3 NKPD1 ACVRL1 NEFL DDAH1 LYST CLXN CCDC85B CPT2 SNX31 HCFC2 CHST1 PHC2 SSTR2 FAM167A BICC1 SLC27A1 BACH2 SCN2B CHRNA4 SMOX KRT7 GABRB2 ITPKB ESYT2 GFRA1 MACROD2 CHAD PRR5 POU3F2 IL7 CHRDL2 BBS5 EGR3 ARV1 LHX4 ELOVL2 CRIP1 CRIP2 CHAT CREG2 HES2 DNER FERD3L SCARF2 ACSL1 RFX6 TRPC5 ICAM4 VWCE PRLHR GEM TMEM106C SPINK2 TMEM54 HS3ST6 NXPH2 PRAC1 TMEM123 PAPPA PALM2AKAP2 SYNE2 BATF3 DMRTA2 ADAMTS2 SOWAHC GPRC5A FST HAPLN1 STEAP3 RASEF LRAT NTRK1 HOXA1 ITGA2 AJAP1 EML5 CRHBP OSBPL3 DUOX1 FBN2 STK32B THBS4 ADCYAP1R1 LAMA4 ERBB4 PREX1 HRH1 SFRP1 FBP1 XKR7 ACVR1C PPP1R1A HOXC9 SLC4A11 B4GALNT3 SMTNL2 RRAD CACNG2 TSHZ3 CBX4 TNFRSF13C LIMS2 SLC17A6 WRAP73 LRRC1 HES1 CDH8 FGD3 HSPA12A NPAS4 RGMB MADCAM1 SYT7 RGS9 NETO2 HCRTR2 BRINP2 HOXA4 SCN3B TRPC4 SLC31A2 OLFML2B MYOF TRHDE UBXN10 MMP28 OSBP2 ADGRA2 PCDH20 GLT1D1 MT3 SLC22A5 SVEP1 SLITRK1 PNMA2 ITPR1 FOLH1 CAMK2N2 RIMKLA IKZF1 RELN HAND2 SORBS3 SLC9A5 TAFA2 PCDH10 RHCG RPRML CD83 CRAT BARX1 LMOD1 GJB2 PAX3 APCDD1L PTGER3 SYT12 CMTM7 TWIST1 TAL1 ZFYVE27 NEFH SHC4 ADAMTS5 OLIG3 FOXD1 HOXB2 CAMK2N1 TMEM198 SNTA1 SPSB1 POU4F3 PLXNA2 ARNT2 RRAGD WNT3 AUTS2 RHBG IRX6 HBQ1 COCH DRD2 LAMB1 WNT9B AHSP XPA LGALS3 SMYD2 KCNA5 KCNK13 AVPR1A PCED1A LTB TNFRSF8 ADCY6 RASD1 ARHGAP26 OLIG2 PRDM8 ANKRD53 KCNK2 TTC7A SYNE1 ATP6V1C2 RDH10 MBP ZNF777 SST FAT4 TAMALIN MICAL2 NRG2 ACSL6 MYH11 KHDRBS3 MAP3K5 FMO5 KLF5 EDARADD RGS6 GPR150 HELT SDR16C5 CAMK1G SUSD4 ZFPM1 FLT3 GATA4 ABCG2 PIK3IP1 EGFL6 DHH TCF21 CD300A CYP1B1 RNF182 KANK4 TSPAN15 HES3 ABCG4 GP5 DGAT2 CNKSR3 AGAP2 ARHGAP10 SLC9A2 HOXC6 CCDC126 LHX5 COL14A1 ALS2CL DUSP10 ATP10A ERN2 TBXT ADCYAP1 GPR6 PHOX2B KY CYP2U1 FEZ1 YAF2 NPY5R PRMT8 MBNL2 ELMOD1 CAV2 TTBK1 ELAVL3 GATA6 RAD9B ELAVL2 OSMR FAM78B AGFG2 SIX1 DENND4A GLRB THBD GIPC3 PROX1 SLC10A7 SPAG6 ACTL6B NR2F2 CYP24A1 ISL2 NPY2R SEZ6 UBTD1 MT1A HEG1 ROBO2 TBC1D8 SYK BARX2 GCM2 PHLDA3 CDC20B SOWAHB CDCP1 ATP6V0E2 NEUROG1 CD59 FOXN4 PRR18 TUBA4A CDKN1A PYGO1 SLC35F3 SLC38A11 ST3GAL6 RAB29 SOS1 KCNA6 SPSB4 MYO5A DMRT1 FBXO15 TNIK PSD2 CELSR1 DOK5 LIX1L CRH PTPN18 ACADL NECAB1 PLCD1 KCNK3 COL19A1 IGFBPL1 JAK1 FOXP4 IGFBP1 UHRF2 MAN1A1 APOLD1 ITGA8 NRGN PLPP4 IL15 NR4A2 TFAP2E KIF21B RPP25 SCRT2 GPR12 ADAM19 PHYHIPL CASP2 PHETA1 DNAJC22 SPEF1 MLLT3 PPFIA2 KCNJ6 GNG12 PURG GREM2 TGFB1 CACNA1G USP3 KCNK17 GFOD1 ZMYND10 RXFP3 ARHGEF25 TMEM38B PRKG1 LIMCH1 BOC SLC6A7 OTOP3 ADAP2 PRDM12 SLC4A10 SLC22A3 NOG FGF20 IGFBP6 RAMP1 IRX3 KCNB2 NTRK2 TMTC1 PPM1L SIM1 IL1RAP COX6B2 MARCHF4 ADAMTSL3 ACAN TACSTD2 RNF152 RTN1 HAAO REEP6 FAM53A KLF9 KCNJ10 STAC2 RALB ISL1 TIAM1 SLCO5A1 PSTPIP2 ISM2 SSTR1 SFN DZIP1 BIK SLC6A20 PKNOX2 ZIC1 HPSE IHH CELF6 RHOU DLK1 NR3C2 ARFGEF3 DLX2 RBP1 CBFB MEGF11 AMDHD1 DERA COPZ2 FGR KIAA0513 ADCY1 CA4 CACNG4 SAMD12 TCHH NXPH4 RASGEF1B KCNN3 ADORA1 LYSMD4 MAB21L1 RGMA PTHLH GSX2 TFAP2C CACNG3 LRRK1 ERN1 HERC3 SYT9 ADRB3 ADAM15 PRTG WNT2B FGF8 MAST4 PLEC PIK3CD KLHL1 SPOCK2 RAI1 NR2E1 DBX2 EFNB1 GDF7 RGS7BP RAB3C AMER2 PRSS12 FRMD5 ESRRG GJA3 SOX7 ABCC8 ZNF318 CYP7B1 DLX1 PCSK2 RELL1 NR2F1 RYR3 PRIMA1 BSX GALR1 SHC3 MAL ZACN MARCHF9 SORCS2 HS3ST3B1 BAALC DAAM1 CFAP58 NDRG2 ROBO3 SCD5 STAG3 KCNF1 ZNF280B SAMD11 GPR135 EFNB2 CDH6 TFAP2A ZCWPW1 WNT4 CMTM2 MTARC2 RNF150 SATB2 DLL4 MVB12B CALCR BSPRY FLT4 PRRT1 IGDCC3 CXCL12 VASH1 TFCP2L1 GXYLT1 GABRG2 CTSH SCTR SOCS5 RBP4 CEBPD CARD10 COL13A1 CITED1 GLTPD2 SLC34A2 IRF8 TRIM72 ENTPD3 RGS10 TAP1 FOXP1 SNCA SKOR1 RSRC1 ZNF518B PODXL2 AQP5 DLX5 NPM2 MITF TMEM151A B3GNT4 RHBDL3 DLX6 PTPRF NPBWR1 ABCC3 DIO3 EGR1 TAFA4 IRAK3 APCDD1 SSPN PDGFRA ANO2 FZD4 TFAP2D BNC1 ZNF287 FOXJ1 TSHZ2 ABHD12B FRZB MAP1A MAPK4 SLC16A8 MFSD6 SOCS3 PAX2 ABCB4 GNMT RBP7 OVOL2 SLC35D3 CRISPLD2 WIF1 ESX1 ZNF704 PTGFR HPCAL1 WASF3 SLC17A7 CNTNAP1 FOSL2 DNASE1L2 MATCAP2 NPTX1 CIITA PTGER2 NPDC1 NRCAM CSMD3 UAP1L1 GRHL3 SEMA4B FAAH NFIA GPX7 CAMK2D RGL1 KCTD21 ME3 SNTB1 PM20D2 AFF3 SOAT1 CNTLN FGF5 PSMB9 ARHGEF26 GFI1 ZHX1 PYDC1 PHLDB1 MBNL1 CDKN2D CH25H ADAM11 GPR155 NPTX2 CYP26B1 TBX18 PRKCB KCNG3 GNAO1 ONECUT1 HECW1 LAYN ETNPPL NAGS TTLL11 COLEC12 ARL10 SLITRK3 LHX8 KCNQ5 TGFBI MEIS1 CTHRC1 SHOX2 EMILIN3 CBLN2 FAM111A CPLX1 FGF18 EFNA3 LGR5 GPRIN3 HPCAL4 RETREG1 GLIPR2 KIF26B GRM3 LRRC15 SYT15 GHSR VSTM2A C2CD4B OTX1 CARTPT ALKAL1 ASIC1 SBSPON STAMBPL1 SHH ANKRD13A SASH1 GPR158 HHAT GRIN1 ARHGAP20 VSX1 GPR137C SLC40A1 SCP2 BCL2L11 DACT1 SMOC1 INHBB MLXIP GPR162 GFRA3 NRG3 ANKS1B TNFAIP3 DIRAS2 SYNM FILIP1L EGFLAM CCT6B GABRA1 GSTM3 GAS1 DUSP6 RHEBL1 CPLX2 SLC46A3 TIFA TMEM154 ADAMTS8 F2RL1 PITX2 SLC35F1 ABCA5 KCNA1 MINAR1 ABHD6 CYTH3 ZBTB16 HTR6 SLC6A1 ENDOD1 CDK5R2 GRID1 HRK KCNK4 FOXE1 KCNH5 COL11A2 FKBP5 LTBP4 POMC CRYM PITPNM3 LHX6 GALNT13 ACADSB B4GALNT1 PDE8B EPDR1 EPHA7 RUNX1 F3 MSI1 SLC1A2 IL1RAPL2 FAM120B STX11 MACROH2A2 ITPKA LTF PLLP RAET1G PCSK6 HTR1A TBR1 TBX1 TOX IL17RD NKAIN4 ECEL1 CR2 LPL MYO10 PAG1 PCDHAC2 RNPEPL1 TNPO1 MT1G CALB2 KCNA4 GPR88 NFIC NFATC1 TRIM36 DPYSL5 DENND3 ABCG1 ELOVL3 ADAMTS17 PTGR3 TENT5C RORA GIPR FUT4 NID1 NPNT ST3GAL5 AMN PAX1 GRK4 CYP4F22 EEPD1 ADAMTS9 WDR72 CPM CASR CCT7 LONRF2 DCHS1 FUT9 KCNH1 SHD CNNM2 SLC47A1 HIVEP3 CD302 COXFA4L2 RNF220 GPR85 DMXL2 MMD2 KCNQ3 OTOP2 COL2A1 ZIC4 THBS2 FAM181B ALDH1L1 SLC35G1 RGS20 CDH13 GLRX2 IRX5 TMEM196 KCNJ5 SVIL DOK4 MCHR2 HERC5 EDN1 NRP2 EDN3 NPAS1 GPR149 RALYL AMIGO1 GRHL1 TTYH1 FAM135B PHOX2A GAREM1 DISP2 BTC LEKR1 TEX2 SLC26A4 SOD3 GCOM1 SERPINE2 STXBP6 MAPKAPK2 JAM2 STIM1 CELSR2 NFIL3 CD70 PRR16 RPH3A CCDC3 LMX1B SEMA6D SLC16A11 RGS9BP TCF15 SCNN1B CNGA3 ITGA9 PDE1B CNTNAP5 NPY KCNQ1 DGKD OPRM1 CA8 SYPL2 JUN NEK3 TMEM108 MAGI2 DMRT3 AMFR CBLN1 HLA-G TTC22 RARA ZCCHC12 NALCN ADAMTS15 TNFRSF10A RORB GALNT14

Column: 41467_2020_14764_MOESM7_ESM.xlsx-Top_500_overexpressed_Naïve_VP-Unnamed_0
Caption: and decreased repressive H3K27me3 histone deposition at bivalent Polycomb repressor Complex 2 (PRC2)-regulated promoter sites**4**  Supplementary Data 4
Genes (465): CD226 BCL3 CYGB LGR6 DPP4 CALB1 SLC13A5 PRDM6 DCN OAS1 TF RNASEL STAB2 HBQ1 SUSD3 APOBEC3G ALAS2 RNF128 PLTP C2orf72 AGTR1 ZNF385A STAR IHH TENT5C CES4A CD84 ITIH1 IQGAP2 HBG1 F2 SLC27A2 S100A14 AKR1B15 SERPINF2 ST8SIA6 XCL1 ECHDC2 HP TSPAN32 PPARGC1A TFEC HOXA10 PLG CD33 MR1 SMIM1 GSTA5 WFDC1 AMN GSDMD LCP1 PTGS1 SASH3 APOA1 BAMBI PAH ACOX2 GGT1 SLC44A4 ANGPTL6 GDPGP1 A1CF SLC30A10 CCDC80 CLIP4 LRRC32 PF4 CST3 H2BC12 CD7 ITGAL CISH VTN MAP3K5 STING1 ALOX5 CD53 HAL ABHD6 FERMT3 FMOD HTRA3 DDC SLC7A4 S100Z ASGR2 TRPC6 APOBEC3C NINJ2 LGALS3 RGS1 GBP2 AGT PTGIR APOC3 TECRL CRPPA APBB1IP HIC1 NFAM1 SLC37A1 LAMB3 MS4A2 SLC30A4 KLF1 CYBB S100P TRANK1 CMKLR2 RIPOR3 AMBP HOXB4 TBX20 MET DOK2 GSTA1 ASCL2 ADCY7 TYROBP CD82 HPD LGALS12 UNC93A GMPR ADCY4 MS4A4A AGPAT2 RCL1 SUCNR1 NKX2-3 FGB KCNN4 RHBG LRRTM4 DNAH3 LOC102724334 LYL1 SMIM10 MILR1 PLEK PTPN7 MARCHF11 LIPC CEACAM1 PROK1 GYPE APOB HBD VEGFB FYB1 GHDC SP140L BST2 GPD1 ADGRE2 GJB7 MEP1A EXOC3L4 SLC10A1 ERVFRD-1 PF4V1 COL24A1 ASIC4 HBA1 PLAC8 HS3ST3A1 NABP1 HBA2 SLC5A12 ANKRD55 PLCB2 MSR1 KLK6 DOK6 PLBD1 GYPA C11orf96 ANXA8 PSTPIP2 P2RY6 JAM2 ZFPM1 ARHGAP30 HBZ SPI1 TRIM10 C12orf42 CCDC68 SLC22A3 AKR1D1 MPZL2 COPZ2 GAPT REN KLB ALOX15 IFIT2 SP110 KCNH2 GSTA2 SUSD2 MYL4 ARHGDIB GLYAT NNMT CD244 LY6G6F P2RX6 AKAP19 C3AR1 VSIG4 C1S SAGE1 FGG FOXF1 CMPK2 JAML MT1E IKZF1 CCN4 NAT8 FBLN5 HMGCS2 C11orf21 PRKAR2B FCER1G MTTP MITF MT1F GBP5 SAMD9 APOM CASS4 IL1B TREM2 ARHGEF16 GBP3 APOBR GATA2 APOBEC3B ITGA2B EHD3 LRRN4 PLSCR4 MS4A10 MS4A3 TBX3 ICAM1 SP100 TIPE2 MRO SERPINA1 SELP SLC28A3 BATF2 TTLL10 GABRE HKDC1 EPB42 PDLIM1 CPED1 MYC ANKDD1B HOXA13 PITX2 H2BC12L PDK4 GYPB LRG1 ADAMTSL4 ALPK1 LOX CTXND1 AFAP1L2 CSF1 APOA2 IRAG2 BEX1 RBP5 RIPK3 VNN2 UBA7 TFPI2 AFP CLEC1B TSPAN11 PITX1 COBLL1 DPPA3 NMI CTSE CDKN2A CYP19A1 SEC14L5 SLC2A9 HNF4A SAMD5 NFIX ACCS DDHD1 TNFSF9 ATF7IP2 MBNL3 MS4A6A CPN2 MAF LUM AGMAT CBFA2T3 DGAT2 HPSE2 ARSL GATA1 SIGLEC14 APOBEC3D NFE2 CFHR3 TMT1A ALB TMEM88 CD200R1 TTR SDSL ST3GAL5 REG1A PLSCR1 SPN RGS18 DPF3 NCKAP1L P2RX1 GP6 CARD6 SIDT1 KEL AQP10 IGF2 FMO5 APOA4 TNFRSF9 CSF1R MAT1A WDFY4 TXK ANGPT1 RHAG BMP6 FABP1 HTR2C CPT1A TDO2 NTRK1 CEBPA SIAE HAND1 CAVIN2 MBOAT1 SLC22A7 HOXA11 CCND3 TAFA3 NSMAF IL7R SELPLG CETP CD36 NXF3 CREB3L3 SLC39A5 NPL HTR1E EEIG1 SLC25A20 AHSG PDE11A CRACR2A SPDYC REPS2 MYB GFI1B TLR2 CASP8 SLN EPS8L3 SULT1E1 NENF ANKRD63 GPR83 ETFRF1 FAM163A XCL2 DIO1 PTGDR2 PRODH2 ALOX12 SLFN14 ALDH1A1 SH3TC1 ARL8A ADGRD1 HBG2 HSD17B2 ITGB3 CACNA2D4 PARVG GDF15 GSE1 BTK SLC6A19 TLR4 GP1BA PARM1 MT2A SMLR1 SERPINA6 FREM1 SH3RF2 SP140 MCRIP2 TREML2 DUSP9 NOSTRIN ABCC4 AKR1B10 SULT2A1 ADCY10 VAMP8 FAH PSMB10 MPIG6B COL3A1 CAPN11 TEC ACY3 LILRB2 HOXB7 XK MPO NCR1 SCML4 RAB27B ADORA2B SRGN SOAT2 GCSAML MAPRE3 IKBKE G0S2 GJB1 AGXT2 WAS TMEM164 ST6GALNAC1 INTS6L GFI1 POSTN HGF HDC NCF4 CLSTN3 RBP4 FGA ANXA8L1 PRUNE2

Column: 41467_2020_14764_MOESM7_ESM.xlsx-Top_500_overexpressed_Naïve_VP-Gene_symbol
Caption: and decreased repressive H3K27me3 histone deposition at bivalent Polycomb repressor Complex 2 (PRC2)-regulated promoter sites**4**  Supplementary Data 4
Genes (466): HBQ1 PTGS1 SLC10A1 MARCHF11 LIPC KLK6 APOBEC3D TSPAN32 HSD17B2 DDC CCN4 PARM1 CAPN11 CLIP4 CST3 APOBEC3G ANXA8 ANGPTL6 GAPT CBFA2T3 RAB27B GGT1 ETFRF1 NENF IHH APOBR AFP FAH CMKLR2 KLB PSMB10 SLC5A12 SH3RF2 CCDC80 XK ECHDC2 MR1 INTS6L AGXT2 STING1 CARD6 SLC25A20 PITX1 IQGAP2 GBP5 SLC39A5 HDC HIC1 ADCY10 TENT5C APOA1 BMP6 NPL CD53 CFHR3 TNFRSF9 TEC TF GDPGP1 REPS2 P2RX6 JAM2 FGG HPD CEACAM1 MT1F CMPK2 PTGDR2 BST2 SMLR1 DOK6 JAML GJB1 SLC37A1 NAT8 GATA2 SLFN14 AKR1D1 EPB42 GMPR GLYAT GP1BA IRAG2 ATF7IP2 MT2A WFDC1 RIPOR3 C11orf96 DIO1 NFIX SH3TC1 GYPA SLC27A2 CYGB GYPE ALOX15 RHAG MILR1 TAFA3 AGPAT2 ASCL2 BATF2 LOC102724334 GPR83 GBP3 HTRA3 ARL8A MS4A3 CDKN2A LILRB2 CEBPA GSTA1 DPPA3 ARHGAP30 SLN PPARGC1A CASP8 ALB C12orf42 NNMT KCNH2 PLG ASIC4 DCN MYC COL3A1 FOXF1 SLC6A19 KLF1 FMOD NOSTRIN TDO2 SLC22A7 LGALS3 IGF2 MITF PRUNE2 CETP GSTA2 TRIM10 SMIM10 ADCY7 MS4A4A LRRN4 FYB1 MYL4 SERPINF2 ITGAL CALB1 LGR6 CES4A HOXA10 HP GABRE PLAC8 SASH3 S100P SULT2A1 ITGB3 NFE2 P2RX1 AKAP19 RBP4 ADGRD1 CPT1A ST3GAL5 FBLN5 SUSD3 CD36 MPIG6B HBD NTRK1 ERVFRD-1 ANKRD55 MS4A10 ADORA2B S100Z COL24A1 IFIT2 NCF4 PDLIM1 TMT1A CPED1 LAMB3 H2BC12L HBG2 FAM163A SIAE RIPK3 PLSCR1 AKR1B10 CD226 APOA4 HPSE2 LRG1 CTXND1 PRODH2 APOBEC3B LRRC32 COBLL1 GBP2 HKDC1 TREM2 ICAM1 DPP4 SELPLG TXK IKZF1 ACY3 AGTR1 AFAP1L2 TTLL10 SERPINA1 CRACR2A CSF1R ST8SIA6 TRPC6 SELP C11orf21 TLR4 PLEK TECRL SLC2A9 CAVIN2 LY6G6F SLC13A5 TREML2 PDK4 PRDM6 MYB PROK1 MAP3K5 SP110 PLCB2 P2RY6 HBA1 HAND1 HBZ FREM1 HBG1 FCER1G BAMBI KCNN4 SERPINA6 C1S SEC14L5 ITIH1 SRGN MET CLEC1B BCL3 APOA2 SIGLEC14 ARSL DNAH3 SAMD9 EHD3 ZNF385A MEP1A NSMAF SP100 REG1A MPO MCRIP2 ASGR2 HBA2 IL1B ANXA8L1 OAS1 XCL2 ST6GALNAC1 GHDC HNF4A VSIG4 SLC30A4 AGMAT FERMT3 NCKAP1L ALPK1 PTPN7 PAH MS4A6A AQP10 LGALS12 MBOAT1 LRRTM4 EEIG1 S100A14 MRO AKR1B15 CTSE VAMP8 CD200R1 WAS NKX2-3 PLTP PDE11A APOC3 GDF15 DPF3 ABHD6 MBNL3 SUSD2 NXF3 PARVG GFI1B GSE1 GFI1 ALOX5 CD244 SLC28A3 LUM CCND3 COPZ2 GSDMD VTN ANGPT1 SCML4 RGS1 UBA7 TFEC TTR CASS4 LOX STAB2 TFPI2 TMEM164 AGT AHSG MAPRE3 TMEM88 EXOC3L4 HAL RNF128 NMI APOBEC3C GYPB SP140 MT1E MTTP CD33 MSR1 TSPAN11 FABP1 GJB7 HTR2C STAR LCP1 SPI1 UNC93A DGAT2 HOXB4 PLSCR4 SPN ALAS2 SDSL GATA1 SLC30A10 XCL1 PSTPIP2 AMBP SLC22A3 POSTN NFAM1 TYROBP WDFY4 TRANK1 DOK2 C3AR1 SIGLEC5 SAGE1 DUSP9 KEL VNN2 SLC44A4 SMIM1 HOXA13 RHBG PRKAR2B CACNA2D4 BTK SIDT1 CD84 SUCNR1 CSF1 ALDH1A1 ABCC4 SOAT2 IKBKE MAT1A NCR1 H2BC12 G0S2 TBX20 PITX2 ARHGEF16 RBP5 PLBD1 GSTA5 REN RNASEL GP6 ALOX12 LYL1 TLR2 VEGFB ADGRE2 GPD1 ARHGDIB SLC7A4 CRPPA SULT1E1 SPDYC SP140L APOB HMGCS2 NINJ2 ITGA2B C2orf72 FGB HOXB7 CD7 NABP1 ACCS PTGIR CD82 CYBB PF4V1 HOXA11 TBX3 CREB3L3 CCDC68 EPS8L3 MS4A2 ADAMTSL4 RGS18 MAF AMN RCL1 ADCY4 ANKRD63 HGF IL7R CLSTN3 HS3ST3A1 BEX1 ANKDD1B SAMD5 FMO5 TNFSF9 CPN2 CYP19A1 GCSAML FGA HTR1E APOM DDHD1 TIPE2 CISH F2 PF4 MPZL2 A1CF APBB1IP ACOX2 ZFPM1

Column: 41467_2020_14764_MOESM7_ESM.xlsx-Top_500_overexpressed_Prime_VP-Unnamed_0
Caption: and decreased repressive H3K27me3 histone deposition at bivalent Polycomb repressor Complex 2 (PRC2)-regulated promoter sites**4**  Supplementary Data 4
Genes (464): KCNS3 ETV5 GLB1L3 LMX1B VAV3 B4GALNT3 FSTL4 LBH AXIN2 SRD5A2 SLC6A1 ST8SIA4 FAM131B TENM4 LMX1A SHC4 PTPRZ1 SOX21 FOXC1 ISM1 COL2A1 MAP4K4 ICOSLG PLXNA2 CTTNBP2 PDGFB CHST15 STARD13 KCNA3 MEX3B ECEL1 FOXD3 IRS4 EFNA5 ETV1 BCHE C13orf42 EOLA1 SLC6A15 CHRDL1 PCDH12 COL5A3 PCDHGC4 SGSM1 CACNA1G SLC35F1 ARHGEF26 GAS2L3 PLXND1 IL17RD EEF1A2 SELE PALD1 SLIT1 THSD4 SIM2 TCF7L1 CBARP RORB UNC80 TIPE1 B4GALNT4 GLT8D2 MAFF PPP2R2C SLC45A1 PNMA2 CCDC177 KLHDC8A KCNJ2 PHC2 HMGCR KCNA1 POPDC1 GRHL3 PABPC1L2B MAP3K9 CACNB1 BRSK2 NMNAT2 CLCN6 SLC1A6 TLCD3B TGFA SFRP2 HES7 DPYSL5 FOXI3 DAZL PDZD2 MNX1 OLIG3 EGLN1 ADGRL3 MMP25 PKNOX2 NETO1 AURKC WNT3A SPARCL1 VAX1 NCALD DOCK4 HES3 OLFML2A NOS2 ZP2 ASTN1 TMSB15A ZIC5 MGAT5B GNG2 SIX1 PXDC1 KIT TM4SF18 GFRA1 PLA2G3 CDX4 CDHR3 ZIC2 TMEM74 KIAA1217 PAX2 SMAGP CACNA1A IDI1 NOS1 USP31 FGF3 CABYR APLN RNF175 FRMD5 MMP23B PASK EFNA2 DBNDD1 LHFPL4 INSR PAQR9 SDK2 CYP26A1 LHX5 KIF3C B3GAT1 SEZ6L ACAT2 PLCL2 COLGALT2 JCAD DDIT4L SLC9A5 CNTN2 TCEAL2 ALDH1A2 RIMS4 PDE1A ITGB8 SAYSD1 NRXN3 CRACDL RFX8 RNF157 TP53I11 FAM107A SYT13 TRIM36 KCNQ2 POPDC3 CA2 EFCC1 GREM1 CPM PPARD CARD8 RASL10A COL9A1 ID4 APBA2 KCNIP1 GABRD RP1L1 IVNS1ABP ZFHX4 OPN5 PRR36 LRAT BOC LRIG1 PCLO EPHB1 STXBP5L HIPK4 UNC5D RIMS2 CA10 CKMT1B FABP7 ACTN3 RNF182 RAPGEF1 PCSK9 YES1 FABP3 TNFSF10 KBTBD11 WNT8A FMNL3 GBX2 SRARP AFAP1L1 FOXG1 DCLK1 LGI1 RAPGEF2 AJAP1 ADCY5 HOPX STXBP1 KIF5C ZNF710 ADAM28 TTC9 GAREM1 SNED1 PODXL2 ACSS1 FOXI2 ADCY2 RGS20 SEMA7A RNASE10 MORC1 SPRY1 ZSCAN10 FOXB1 KCNK10 CCND1 CHST1 KIF1A DMBX1 RCSD1 PABPC1L2A NAP1L2 EVX1 LPAR2 SNAP91 HCN4 GRM8 NTN1 GNG4 GRIK2 POU5F1 SLC24A4 REEP2 OLFM1 PDYN PCSK1 NPC1 CAMKV HLCS SYNM TTC39C N4BP3 SEPTIN3 CACNA1E TMEM204 SBK1 TMEM200C SPOCK1 PRIMA1 MYO5C COL9A3 CACNA1H BARX2 MICAL1 RHEBL1 KCNQ1 RPRM DLL1 PRDM14 IGFBPL1 TRPM3 OTX1 HAS3 ISL2 PCDH8 INA MAP2 ADGRB3 ZFP3 PGM5 HSFX2 FNDC10 SH2D3C SLITRK5 PRDM1 SOX11 ARNT2 ESM1 PSAT1 SERPINB3 TMEM158 EYA1 NCAN ITPKB TMEM132B PRRX1 LRRC8C TGIF1 ABCA6 PAX3 KLF7 FST PAX7 RIPPLY3 CTNNA2 KIF5A SRRM4 HLA-DOA COL13A1 SLAIN1 CBLN1 PODXL PTPN3 DUSP6 POU3F1 BTNL2 KLF6 TNFRSF19 BCL6B ST6GAL2 AMPH OR6M1 CKMT1A XKR4 NEGR1 CDON ATL1 FZD9 LVRN MAML2 PGAP4 NKX1-2 PAX6 SPRY4 HSFX1 VGLL3 ABCC9 LIMD1 MAPK8IP1 SHROOM3 CDH17 ELMO3 ENPP1 TBXT SV2A QRFPR CELF5 SCG5 RIMKLA DENND2B RASSF2 HSD17B7 NID1 KCNN3 INHBB PPM1E ELFN2 MYLK2 BMP7 C14orf39 CYP39A1 GABRB3 SOX1 JUN APOLD1 EMILIN3 GRB10 SCHIP1 SLC24A2 SEZ6 SLC1A1 NR4A1 DCBLD1 TCEAL7 EBF2 SLC16A13 ANKRD1 CYP26C1 PAX1 SOX2 SYNGR3 SYT9 GPM6A DEGS1 GPR68 VGLL2 TCP11X1 VSNL1 PLK2 ABCA9 FGF4 MB NELL2 KCNA2 MARCHF4 DRAXIN RASGEF1C FGF12 CALHM4 CCDC136 ALDH1L2 TOX3 ADD2 SEC14L1 IDS ZFR2 BMPR1B PEX5L JAKMIP2 ATCAY STARD4 HMGCS1 TPBGL ATP1A2 HS3ST2 CCN1 H1-8 APOD ADRA2C FOXJ1 KAZN SOX3 POU6F1 KCNA5 SH2D5 TAGLN3 UGT8 LRP11 CNN3 SNCB PTP4A3 CRABP1 SPRED2 ADCY3 LSS TMOD2 DISP1 CAMK4 RAPGEF4 NECAB2 FGF8 ST6GALNAC5 MVD CDH4 CELSR1 KITLG FZD10 NTNG2 FLVCR2 MAPK15 DNER

Column: 41467_2020_14764_MOESM7_ESM.xlsx-Top_500_overexpressed_Prime_VP-Gene_symbol
Caption: and decreased repressive H3K27me3 histone deposition at bivalent Polycomb repressor Complex 2 (PRC2)-regulated promoter sites**4**  Supplementary Data 4
Genes (465): PTP4A3 SNCB ADRA2C KBTBD11 CACNA1G OLFML2A NPC1 PCLO GLT8D2 KCNIP1 C13orf42 HLA-DOA CLCN6 LPAR2 ZIC2 TCEAL2 INHBB ANKRD1 SEPTIN3 FGF12 MAP3K9 CAMK4 TMEM132B STARD4 KCNA1 POU5F1B PAX1 SPRY4 ALDH1L2 SOX11 ARNT2 HOPX ECEL1 DMBX1 ZIC5 FGF8 RASSF2 CACNA1A NOS1 VGLL3 ADGRB3 CELF5 AMPH SERPINB3 SLC24A4 GABRB3 TMEM204 VAX1 SLC1A6 COL5A3 CBARP PGAP4 ICOSLG STARD13 PABPC1L2B EEF1A2 H1-8 MAP2 CDX4 RIMS4 BARX2 EYA1 FOXB1 MAPK8IP1 CCDC177 ABCA9 LHFPL4 CACNA1H EOLA1 NOS2 GPR68 HES7 CKMT1A NAP1L2 GAS2L3 SYNGR3 PTPN3 ASTN1 KIF5A FMNL3 TRPM3 SEZ6 MGAT5B ATL1 SCHIP1 SDK2 HCN4 RPRM CBLN1 PDZD2 TCF7L1 OR6M1 CTTNBP2 SPRY1 PRRX1 UNC80 FGF3 APOD LHX5 PPP2R2C KCNJ2 NMNAT2 ALDH1A2 ACTN3 TP53I11 IDS LBH PCDH8 TOX3 PRDM14 SOX21 CA2 LMX1A GPM6A BCHE UGT8 GRHL3 PKNOX2 SLC1A1 TMEM74 JUN RAPGEF2 PAX7 GLB1L3 DLL1 APOLD1 CACNB1 HLCS APLN SPOCK1 C14orf39 SYNM KCNN3 SOX2 PDGFB CRABP1 MARCHF11 FST AJAP1 IDI1 OLIG3 HSFX1 TNFSF10 PABPC1L2A RASL10A NELL2 EGLN1 EFNA5 N4BP3 DOCK4 AURKC NRXN3 LVRN HSD17B7 HMGCS1 FABP7 NETO1 FZD10 AXIN2 OPN5 OLFM1 SPARCL1 ITGB8 ATP1A2 LRP11 RIPPLY3 ADD2 COL13A1 SIX1 PEX5L TTC9 AFAP1L1 KLF7 CDH17 RIMKLA MMP25 PTPRZ1 ADCY3 GBX2 DPYSL5 EBF2 MVD APBA2 HSFX2 SCG5 BCL6B EPHB1 IGFBPL1 RNF157 ABCA6 SLC35F1 NKX1-2 CHRDL1 NTN1 MORC1 DISP1 PDYN KCNA2 BOC B4GALNT3 DEGS1 ADGRL3 SIM2 WNT8A COL9A1 ATCAY LRAT FNDC10 LSS TCEAL7 TGFA STXBP1 RIMS2 PPM1E COL2A1 SBK1 PRDM1 JAKMIP2 KIT TIPE1 KCNQ2 PCSK1 ESM1 CA10 FSTL4 GRB10 POPDC3 ZSCAN10 MNX1 RNF182 KITLG BMP7 KCNS3 CHST1 GNG2 SHROOM3 FLVCR2 COLGALT2 IVNS1ABP ELMO3 NEGR1 SEC14L1 SLAIN1 TNFRSF19 ELFN2 KIF3C FRMD5 PAX6 POU6F1 SLC16A13 RNF175 EFCC1 EFNA2 FAM107A RAPGEF1 GREM1 KCNA5 NTNG2 JCAD CAMKV PASK PALD1 MAML2 HAS3 VGLL2 POPDC1 FZD9 SH2D5 ADAM28 FOXI2 NID1 ZP2 HS3ST2 HMGCR HES3 ISM1 TTC39C LGI1 POU5F1 POU3F1 SV2A CYP26C1 PPARD FOXJ1 FOXI3 OTX1 ZNF710 SRD5A2 SMAGP ETV1 TMEM158 SLITRK5 MEX3B ST8SIA4 PLA2G3 MAFF TRIM36 UNC5D DAZL GRM8 SLC9A5 HIPK4 ST6GALNAC5 ABCC9 ADCY2 SLC6A15 DNER ZFP3 B4GALNT4 SELE CABYR SNED1 LRRC8C KLF6 DRAXIN MAPK15 FOXD3 SH2D3C KLHDC8A RP1L1 TLCD3B ISL2 SYT13 SHC4 INA QRFPR XKR4 CCN1 ACAT2 CRACDL SGSM1 TPBGL RGS20 CDH4 ENPP1 PRIMA1 REEP2 PNMA2 TM4SF18 GFRA1 CTNNA2 TBXT DUSP6 SPRED2 DBNDD1 KAZN FOXG1 CYP26A1 PCDHGC4 RFX8 DDIT4L PLCL2 SEZ6L SLC6A1 THSD4 RCSD1 PHC2 ADCY5 SAYSD1 PGM5 COL9A3 CARD8 ST6GAL2 SYT9 RORB BMPR1B MAP4K4 CHST15 TAGLN3 VSNL1 IL17RD KCNQ1 CELSR1 ARHGEF26 CALHM4 B3GAT1 GNG4 PDE1A SRRM4 BTNL2 CNN3 PXDC1 SFRP2 ACSS1 SRARP ITPKB PCDH12 TCP11X1 MICAL1 NCALD ETV5 SOX1 FOXC1 DENND2B PODXL2 YES1 KIF1A NCAN KIF5C PRR36 SLIT1 CYP39A1 DCLK1 EMILIN3 GAREM1 LIMD1 GABRD KIAA1217 LMX1B PSAT1 VAV3 MYO5C MMP23B PLXND1 PODXL PAQR9 MB SNAP91 GRIK2 NR4A1 CDON EVX1 SOX3 NECAB2 LRIG1 TMEM200C SLC45A1 BRSK2 TENM4 ZFHX4 PAX3 CCND1 USP31 PCSK9 IRS4 SEMA7A TGIF1 CKMT1B SLC24A2 CNTN2 FABP3 ZFR2 RNASE10 FGF4 RHEBL1 ID4 KCNA3 KCNK10 CCDC136 TMOD2 RASGEF1C PLK2 CDHR3 INSR RAPGEF4 WNT3A DCBLD1 TMSB15A PAX2 PLXNA2 STXBP5L MYLK2 CPM CACNA1E FAM131B
